Paper: PMC8252845 (part 53 of 57)
Gene lists read by software from the paper's tables and supplementary files (Rummagene). Names were converted to human gene symbols, whatever the organism studied; row order is not kept.

Column: mmc5.xlsx-TotalGO-Unnamed_904
Caption: Multimedia component 5
Genes (39): NCOR2, ERN1, PTK2B, PKN2, MSLN, DET1, SERPINH1, MTPN, ALOX5, RASSF2, MAPK9, NCOA1, SATB1, CARD10, GSTP1, ROS1, TNFSF11, ZNF28, MAPK8, ECM1, SECISBP2, ESR1, ESRRA, CARD11, TNFAIP3, SH3BGRL, TET3, MUC1, SPP1, ADAMTS9, PTPRD, SET, FCGR2B, KDM2A, CCN2, CREB1, ITGB3, MAP3K5, CENPF

Column: mmc5.xlsx-TotalGO-Unnamed_905
Caption: Multimedia component 5
Genes (39): LDLR, IRF7, DICER1, HERC4, CHD9, MAFB, CHEK1, CD274, RAB13, DEDD, SDC4, CDKN2A, DAXX, IL34, MECP2, NCOA1, TRIM71, LDOC1, GRB10, NEDD9, CXCR4, BMPR1B, PPARA, TNFSF11, PTPN14, POMC, INPP5D, ATG5, MAGEA2, HMGA1, PIK3CG, SPRY1, NLK, CUL5, FUT4, ITIH5, TRPS1, COL4A1, EMSY

Column: mmc5.xlsx-TotalGO-Unnamed_906
Caption: Multimedia component 5
Genes (37): CREBZF, JAK2, PEA15, INPP5A, RHOA, ELAVL1, IRS2, PLAU, XRCC2, DEK, ZNF248, TCF12, BRCA1, E2F5, WEE1, NFAT5, PRDM1, SMARCA4, CDK1, ZEB2, FZD3, FZD6, MED13, FOXO1, BCL10, RPL11, S100PBP, ITGA6, PBX1, NR4A3, ALK, RDX, PDE7A, NRF1, PROX1, KMT5A, DYRK1A

Column: mmc5.xlsx-TotalGO-Unnamed_907
Caption: Multimedia component 5
Genes (37): IL6, CCL20, RAB1A, PTP4A1, GLI3, KIF26B, PCBP2, ZFPM2, EIF3A, STK4, FLI1, PBX3, NPNT, ONECUT2, PCGF2, CEP83, BRAP, BRMS1, HMGA2, THSD7A, BNIP3, PHLPP2, CD1C, BMPR2, KSR1, DTL, LOXL2, SOCS4, PTK2B, HECTD2, TFAP2A, PICALM, SOX5, SPIN1, CDKN1A, LSP1, SRGAP2

Column: mmc5.xlsx-TotalGO-Unnamed_908
Caption: Multimedia component 5
Genes (38): MRPL18, LGALS9, PRKACB, SDCBP2, IRF7, TFEB, DNMT1, RASSF5, CTNND1, HRAS, ADAM12, NABP1, JPH2, GCSAM, HDGF, SRGAP2, KLF4, TNFSF13B, MAP3K1, CPEB3, POSTN, IDH1, CD44, FOXO3, IRF2, TSPAN14, HPSE, PDE7A, ADRB1, SATB2, CREB1, ESRRA, LDHB, RBBP4, HIF1A, FANCA, TRAF6, NAV3

Column: mmc5.xlsx-TotalGO-Unnamed_909
Caption: Multimedia component 5
Genes (38): RXRA, PTHLH, ROCK1, MDM4, NFYC, BGLAP, CHEK1, H2AX, ERCC2, MBNL3, MAP3K7, CCND3, MASTL, TGFBR2, PDHA1, IL6, TF, S100A8, CALCR, JMY, IFT38, TCL1A, TXNIP, FBXO8, JAK3, RELA, SHC1, ABCC1, MAP2K7, PAX6, PIM1, AR, MYCBP, TNF, TNK2, NEFL, SULT1A1, TRIM32

Column: mmc5.xlsx-TotalGO-Unnamed_910
Caption: Multimedia component 5
Genes (38): BCL6, EFNA3, GPNMB, RASSF5, CNR1, BCL2, CDC27, MAP3K1, OTUD7B, POR, STK40, HDAC9, MAPK8, LRRFIP1, PTPN9, TCF12, NTF3, S100A9, MED13, DAPK1, HDAC1, DIRAS3, G3BP2, MT1M, ID1, PHF14, ERN1, SMAD5, PIK3C2B, FAF1, IGF2, RUNX3, CCN1, NCOA1, ILF3, HSPG2, DRD1, MAP3K5

Column: mmc5.xlsx-TotalGO-Unnamed_911
Caption: Multimedia component 5
Genes (38): TCF4, SLC34A2, TXNIP, ROBO1, SATB1, AMD1, CYLD, DICER1, DOCK4, MCC, GADD45A, PIK3CG, FOXO3, BMPR1B, IL34, FOXP3, SOCS6, ATG2B, HSF2, KDM5B, SYCP1, ATG16L1, ELAVL1, SOX6, PTTG1, BMAL1, SGPL1, FURIN, GDNF, TRPS1, BACH1, NPNT, BRCA2, RBBP8, RNF43, SCAI, ABCA1, ACVR1B

Column: mmc5.xlsx-TotalGO-Unnamed_912
Caption: Multimedia component 5
Genes (38): FGFR2, CDK19, ZNF248, PTPRF, PAK4, FRAT1, FGFRL1, MAP2K7, XRCC2, ROCK1, NRAS, JAK3, ZNF611, OTUD7B, TRAPPC2, WEE1, E2F5, CD8A, HMGA1, CARD10, MARF1, HELLS, ULBP2, CDC42, BAG1, AKT2, VGLL4, PPARA, MTAP, TET2, HDAC8, BTK, AGO1, TF, HNRNPK, COL5A2, ADAR, VLDLR

Column: mmc5.xlsx-TotalGO-Unnamed_913
Caption: Multimedia component 5
Genes (37): AGO4, PCBP2, IL6R, DAPK3, IL6, PAX3, NR5A2, TGFBR1, GPC3, CDC7, NR2E1, RNF43, CYP19A1, CSNK1A1, BRAP, HIPK1, RUNX3, SOX5, KDM3A, MACC1, ZFP36, GLI3, IGF2, SRC, SOD3, TFRC, GSTP1, CD24, BBC3, LCOR, HMGA2, RHOA, STMN1, FLOT1, DAPK1, NLK, BCL2

Column: mmc5.xlsx-TotalGO-Unnamed_914
Caption: Multimedia component 5
Genes (38): SP7, UBQLN1, CD44, NEDD4L, GRB10, CYLD, HNF4G, ITGB1, TCF4, SYNCRIP, TET1, PHF14, ETV1, FSCN1, ROS1, MCC, MCL1, BACH1, SETD2, NABP1, SATB2, HIF1A, TAB2, SRCIN1, PBX2, FBN2, FGFR1, CDK3, SH3BGRL, ETS2, IKBKE, SHANK2, DNMT1, KMT5A, CEMIP, NFIA, XRCC5, SH3GL2

Column: mmc5.xlsx-TotalGO-Unnamed_915
Caption: Multimedia component 5
Genes (38): CDC42, PSMD9, ECM1, MAFB, TRAPPC2, GATM, PAX6, SHC1, CXCR4, IER2, BRD7, CDKN1A, RAB13, ARHGAP5, PTGS2, SMAD1, CCR6, MTHFR, ZNF493, XIAP, BNIP3L, DYRK1A, LDHB, LRIF1, TNF, SFRP4, FOXE1, GSTP1, MAPK9, SCO2, FOXO3, CALCR, SAPCD2, FOXP1, ESR1, RAB5B, MAGEA3, RBL1

Column: mmc5.xlsx-TotalGO-Unnamed_916
Caption: Multimedia component 5
Genes (36): S100PBP, PRDM1, KSR1, XPA, CCL5, MECP2, THRB, ITGA6, SMAD5, CDC7, RNF2, INPP5A, APOA5, TLR7, LATS2, JUN, DAPK1, RAB14, NCOR2, TNFSF11, GPS1, CCN1, ILF3, MYLK, JMY, TTK, IL10, G3BP2, TIA1, INPP5D, MACC1, BMI1, ESRRA, DMTF1, KDM3A, ERBIN

Column: mmc5.xlsx-TotalGO-Unnamed_917
Caption: Multimedia component 5
Genes (37): ILK, TCL1A, FAF1, POMC, GRB10, KLK6, SMARCA4, ACVR1B, ATG9A, ZFP36, IFITM5, PRKCD, NR1H3, MYD88, TSPYL2, OSBPL6, LDHA, PBX3, NEDD4L, BNIP3, TACSTD2, KDM3A, PBX1, SERPINB9, HMGA1, NRP2, FGFR1, RBFOX2, VGLL4, CTNND1, ATG2B, EIF3A, CREB1, TGIF2, GNAI3, DDR1, RNASEL

Column: mmc5.xlsx-TotalGO-Unnamed_918
Caption: Multimedia component 5
Genes (37): PADI2, PBRM1, CIT, CHEK1, COL4A2, PTPRF, SOX6, HIVEP2, ADAM12, TET2, DKK1, MAPK9, ANXA1, SETD2, RAD51, RHOA, ZNF83, RUNX2, ADRB1, DYRK1A, KCMF1, SUFU, ERN1, DND1, BDNF, NCOA1, SMN1, TMED7, WWC1, RDX, CPEB1, ETV1, ING4, BRMS1, AIFM3, MORC3, RBBP4

Column: mmc5.xlsx-TotalGO-Unnamed_919
Caption: Multimedia component 5
Genes (37): NPNT, MECP2, NR1H3, TMEM64, TLR4, GPC5, PIM1, GNA13, TFRC, CASP8AP2, SLC11A2, ELAVL1, VIM, SDHD, DHFR, TET3, ZNF217, DAPK3, ESR1, MARF1, KSR1, S100A8, AQP4, HTR1B, SNAI2, BMPR1B, RASAL2, TOPORS, ABCC1, CCR6, HTR3E, SETD2, MAP3K7, PSIP1, ZFPM2, HNRNPA3, WWP1

Column: mmc5.xlsx-TotalGO-Unnamed_920
Caption: Multimedia component 5
Genes (36): PRKG1, CXCR4, NFYC, TRIM71, SMARCA4, GREM1, SATB2, PIM3, ETS2, PAX6, NCOR2, SOD2, CYP19A1, PTBP3, ZNRF3, ATG4B, PIK3R1, S100A9, GRB2, IRF9, PBX1, NKX3-1, CNR1, IRAK1, HSPA1B, HDAC1, UBE2A, MAP3K1, PPARA, BCAR1, SPRY2, CTNND1, PSAP, HRAS, FASLG, CPEB1

Column: mmc5.xlsx-TotalGO-Unnamed_921
Caption: Multimedia component 5
Genes (36): HPSE, FUT8, ANAPC16, FOXC1, ZFPM2, PTPN1, POU2F1, IMPA1, POLD1, MAMDC2, ILF3, CDK19, SP7, SPDEF, RND3, RBBP8, HNF4G, SCAI, ALK, NAIP, ETS1, MAP3K1, ITGA6, VAV3, SYCP1, APAF1, SHC1, SPP1, BRMS1, RAB5B, EIF4G1, VEGFA, KIF26B, NTF3, JAK3, RBAK

Column: mmc5.xlsx-TotalGO-Unnamed_922
Caption: Multimedia component 5
Genes (36): LOXL2, NRAS, SLC2A1, SYK, YAP1, HDAC9, NR2E1, L1CAM, RBBP8, POLE3, NTRK3, TIA1, RELA, CPEB2, GATM, HRAS, VGLL4, CARD11, TBC1D14, UBR5, TNKS2, IL6, CTNNBIP1, ROCK1, MARCKS, DHFR, IGF2, ZNF28, TDG, ATG4B, HERC4, NFIB, TCF21, DNM1L, MYLK, HDAC8

Column: mmc5.xlsx-TotalGO-Unnamed_923
Caption: Multimedia component 5
Genes (36): OTUB1, CYLD, THRB, FOXO3, CDK1, TRIM32, HPSE, MYD88, MYBL1, NFYC, CLTC, HIPK1, BBC3, ATF6, PIAS3, TGFBI, ROCK1, NRP2, IL13RA1, MCL1, NCKAP1, IL34, NUMB, IRF4, BCL6, BTRC, FXN, RYR3, RAB1A, GDNF, SRC, CCNF, CASP8AP2, BACH1, ING1, LIN28A

Column: mmc5.xlsx-TotalGO-Unnamed_924
Caption: Multimedia component 5
Genes (36): SLC31A1, ERN1, PIK3CD, FANCA, NTF3, CCN2, TET1, BMAL1, RELA, DR1, E2F5, SECISBP2, ILK, NDRG2, ETV1, ECM1, FYRD1, HDAC2, CDC7, NLN, TF, AGPAT2, CREB1, FKBP5, SOCS4, SYNCRIP, RUNX3, STAT1, PTMS, MTPN, HDAC9, SIRPA, UHRF1, SEMA4D, COL4A2, DEK

Column: mmc5.xlsx-TotalGO-Unnamed_925
Caption: Multimedia component 5
Genes (36): ZNF28, DEDD, FOXO4, AKT1, IKBKB, KLF12, LRIF1, MEPE, ZEB1, BMPR1B, CHEK1, CARD10, CHUK, LGALS9, FKBP1B, YAP1, CUL2, DAPK1, ESR1, SOX5, ATG5, ING4, MYC, BACH1, MACC1, GDNF, TOPORS, CISH, DACT3, BCL6, FGFR1, PTK2B, COL5A1, CUL5, COL4A1, RBL1

Column: mmc5.xlsx-TotalGO-Unnamed_926
Caption: Multimedia component 5
Genes (36): HIF3A, HSPA8, TCF12, SNAI2, BMAL1, VEZT, CD8A, NEDD4L, INPP5F, IL34, IFIT2, PAX6, APOA5, TBXA2R, VSNL1, TTK, PRDM1, UHRF1, IRF7, NRF1, ITGB3, RAB14, MACC1, CD44, ERCC2, PIM3, INPP5D, PEA15, SPIN1, FYRD1, VEGFC, ALOX5, FMR1, HOXB3, SULT1A1, CDX2

Column: mmc5.xlsx-TotalGO-Unnamed_927
Caption: Multimedia component 5
Genes (37): RGS5, MAPK8, KDM3A, TNF, ITCH, FGFR2, NLK, NEDD4L, RAN, CDKN1A, RAB23, MTOR, IRF9, MYCBP, CREG1, TGIF2, GNAI3, PTEN, PLCXD3, MASTL, IDH1, IGFBP3, NCOR2, TAGLN2, PICALM, CISH, FUT8, ATG16L1, DAXX, NPNT, MYC, ILF3, EIF3A, MAPK9, LDLR, PBX1, E2F5

Column: mmc5.xlsx-TotalGO-Unnamed_928
Caption: Multimedia component 5
Genes (37): BCAR1, MED13, POMC, CREBZF, IDH1, RPL11, SOCS2, ITCH, ADRB1, AMOT, ESRRA, DKK1, CD1C, TRPS1, FGFR2, CCN1, IRF2, NTRK3, ZEB2, RBAK, MECP2, ACTR2, RCAN1, DOCK4, NR1H4, SOX5, ADAMTS9, PKN2, NCOR2, SUFU, AKT2, SETD2, KMT5A, ID1, FZD5, STMN1, HRAS

Column: mmc5.xlsx-TotalGO-Unnamed_929
Caption: Multimedia component 5
Genes (36): MCM3, CARD11, ZNF248, SMURF1, SDC1, TLR4, FBXO8, MAP3K12, FAM135A, BRCA1, NCKAP1, POMC, XRCC5, CD44, JAK3, HTR1B, CDK3, HDGF, BMPR2, SMARCA4, NCOA3, TRIM32, PHLPP2, CXCR4, FOXP3, TNFAIP3, TRAF6, BBC3, LDOC1, FBXO11, TCL1A, SOCS6, MAP3K7, TP73, SATB1, RDX

Column: mmc5.xlsx-TotalGO-Unnamed_930
Caption: Multimedia component 5
Genes (37): ACTG1, CYLD, KLF4, HLA-G, SPRY1, DRD1, IGF2, HNRNPK, SKI, TNFAIP3, CCNF, ETV1, MAP3K9, DIO1, TNF, ZFPM2, TSPAN1, HMGA1, IL10, CDKN1A, CXCR6, BGLAP, MAP2K7, NCOA1, IRAK1, PRKG1, RDX, BCL10, GLI3, MATR3, H2AX, ONECUT2, CNR1, ITGA6, HDAC9, GPS1, E2F6

Column: mmc5.xlsx-TotalGO-Unnamed_931
Caption: Multimedia component 5
Genes (36): CDK8, ESRRA, PODXL, DHFR, ITGB1, CYLD, AR, FLOT1, ESR1, BCL2, ATG4B, ITIH5, SERPINH1, SRGAP2, ZFPM2, RHOA, AGTR1, CIT, VAV3, TRAPPC2, AKT1, TBC1D14, ZNF652, ELAVL1, CCN1, PTP4A1, SPDEF, SYCP1, PTTG1, STAT1, HSF2, SPRY1, GDNF, NR4A3, SNCG, RBFOX2

Column: mmc5.xlsx-TotalGO-Unnamed_932
Caption: Multimedia component 5
Genes (37): LDHB, GRB2, NTF3, PRKACB, TP53I11, HELLS, NCOA1, CREB1, CISH, ADAR, PRKCZ, PCGF2, CDC7, ADAM9, PTBP3, ATG4B, HSPG2, TRAPPC2, PPARA, TCF4, INPP5D, POLE3, YES1, SATB1, MICA, TBC1D2, UBQLN1, ARHGEF2, HPSE, JAK2, L1CAM, DEK, SATB2, ZEB2, BMPR1A, NRAS, ZEB1

Column: mmc5.xlsx-TotalGO-Unnamed_933
Caption: Multimedia component 5
Genes (37): CROT, FGFR2, LIN28A, TXNIP, FGFR1, SDCBP2, CDC7, RXRA, EIF4G1, ELAVL1, DICER1, JMY, ROS1, HIPK1, CD40, GPC3, MBNL3, SHC1, RELA, CPEB3, INPP5F, NR4A3, ETS1, FGFRL1, HMGA1, CYBB, MT-CO2, KIF26B, BCL6, ABCA1, TRAF3, BTRC, CHEK1, PTK2B, PPP1R10, PBX1, IL34

Column: mmc5.xlsx-TotalGO-Unnamed_934
Caption: Multimedia component 5
Genes (37): TNK2, SOX5, TIA1, NEFL, DVL1, MTOR, COL5A2, MMP9, PPARA, FZD3, RHOA, GSTP1, FGFR1, HRAS, TBXA2R, TCF12, PRKAR1A, TLE4, DET1, BCL6, CIAPIN1, CDC14A, SYNCRIP, PCGF2, CARD10, SFRP4, IL6, FAF1, ECHS1, KLF6, IRF7, TNFRSF11A, CDKN1C, DIRAS3, SLC31A1, DPYD, TGFBI

Column: mmc5.xlsx-TotalGO-Unnamed_935
Caption: Multimedia component 5
Genes (36): IER2, DMD, IL10, BMAL1, ABL1, VLDLR, NPNT, BMI1, SOX6, DR1, CASR, CD44, MEPE, MYCBP, TRIM32, CHD9, CPEB3, FOXO3, PDE7A, GADD45A, PTPN9, RAB13, FZD5, MAPK9, TGFBR1, CEMIP, NLK, PDCD10, MYD88, TNFSF11, SATB2, LRIF1, BDNF, TAB3, HMGA2, FOXO4

Column: mmc5.xlsx-TotalGO-Unnamed_936
Caption: Multimedia component 5
Genes (37): BAP1, MGST2, HDAC9, CARD10, IDH1, TF, VSNL1, ARFIP1, MARF1, BRD7, IL6, HIF1A, KLK6, EXOSC2, DYRK1A, CHUK, FRAT1, MECP2, ALOX5, TTK, MED13, PAK4, WBP1L, SMURF1, NFAT5, ROBO1, INPP5A, ALPK2, RBFOX2, PBX2, SHC1, ERN1, TNF, NR0B1, SOD3, IFI27, SLC33A1

Column: mmc5.xlsx-TotalGO-Unnamed_937
Caption: Multimedia component 5
Genes (37): FOXO3, PDGFC, KDM4A, GDNF, ABCC2, DAPK1, FBXO11, TMEM64, LCOR, SOCS6, BCAR1, TDG, ANXA1, DAXX, PSMD9, KSR1, HOXB3, EDN1, CYP19A1, BMPR1B, FURIN, GNAI3, BNIP3, IGF2BP2, SMARCA4, CDKN1C, HMGA1, DMTF1, NLK, SHANK2, FOXE1, MAP3K14, ILF2, PHLPP2, DIO1, TIA1, MECP2

Column: mmc5.xlsx-TotalGO-Unnamed_938
Caption: Multimedia component 5
Genes (37): PTBP3, XPA, SUFU, FMR1, BTK, NFIA, SMARCA4, CDKN1A, PIAS3, MYD88, STIM1, PAX6, GPC5, BRMS1, LCORL, JAK3, FGFR2, SAPCD2, YES1, KMT5A, MPL, PRKCD, PTPN9, REPIN1, MAP2K7, RASSF2, ADAM12, RPL11, QKI, ZNF652, FBN2, PTHLH, TF, BDNF, RHOA, CTNND1, HNF4G

Column: mmc5.xlsx-TotalGO-Unnamed_939
Caption: Multimedia component 5
Genes (37): DHFR, MTPN, BCL2, ARHGAP5, HTR1B, ILF3, GATM, STMN1, FHIT, SMAD5, IFI27, YBX1, IGF2, CREG1, SOX5, PBRM1, NEDD9, ERN1, TCL1A, SNX6, GREM1, MAP3K1, PTBP3, KDM2B, CDKN1A, CRIP2, ARHGEF2, TSPYL2, DAPK1, KDM3A, SRCIN1, TICAM2, GNA13, TXNIP, XIAP, S100A8, BMPR2

Column: mmc5.xlsx-TotalGO-Unnamed_940
Caption: Multimedia component 5
Genes (36): IRAK1, TCF4, CDK3, S100A9, BTK, RBBP8, VGLL4, NCOA1, RAB18, SMAD1, LATS2, FOXO1, KLF4, CD44, BMPR1B, NFYC, OTUD7B, PKN2, SETD2, PRAP1, CUL5, SLC11A2, BECN1, FOXJ3, DCUN1D2, SATB2, ESRRA, THRB, PADI2, FOXP1, CYLD, MT-CO2, SPRY2, ACVR1B, CYP2J2, KDM3A

Column: mmc5.xlsx-TotalGO-Unnamed_941
Caption: Multimedia component 5
Genes (36): JUN, NAA10, FOXP1, DAPK3, DDR1, TET3, AMD1, E2F2, PPARA, TNF, PSAP, BBC3, PAX6, TCL1A, VEGFA, BCL2L11, VAV3, ROCK1, NTF3, SETD2, RNF43, AR, ILK, SFRP4, FGFRL1, BCL10, TFAP2A, MUC1, MAMDC2, TRAPPC2, TCEAL1, RAD51, EIF4G1, SDHD, CDC14A, SHC1

Column: mmc5.xlsx-TotalGO-Unnamed_942
Caption: Multimedia component 5
Genes (36): TIA1, PRKACB, ETV1, ANP32A, NCOA1, TET3, HSPA1B, IRF2, ING4, CXCR4, SPP1, MSLN, SEMA4D, MAGEA2, KIF26B, ILF3, ZNRF3, ABL2, RUNX3, IKBKE, HSPG2, CCN1, TACSTD2, FGFR1, GSTP1, IL10, ZNF28, CTNNBIP1, CDK19, DMD, YAP1, SET, TSEN15, MUC1, POSTN, L1CAM

Column: mmc5.xlsx-TotalGO-Unnamed_943
Caption: Multimedia component 5
Genes (36): FXN, ITGA6, MBNL3, ESR1, BACH1, SDC4, DRD1, MEPE, IL34, SNAI2, HERC4, TGM2, PDE7A, MAGEA2, RAB1A, CDC40, ADAMTS9, TNFSF11, HLA-G, HOXB3, ABCA1, CPEB2, SATB1, VGLL4, MTTP, MYC, MYD88, ALPK2, RUNX2, TBXA2R, ELAVL1, PDHA1, IER2, BTRC, RND3, LOXL2

Column: mmc5.xlsx-TotalGO-Unnamed_944
Caption: Multimedia component 5
Genes (34): HOXB3, WWP1, RYR3, PTTG1, MAPK9, CDKN2A, INPP5D, MT1M, BBC3, IRF9, DPYD, PIK3CD, DYRK1A, COL5A2, E2F5, IL6, SYK, PLAU, HMGA1, OTUB1, TOMM20, CDC42, CDKN1C, VEGFC, PPARA, FHIT, RAB1A, NR2E1, DIRAS3, ILF2, ERN1, CDK1, ZNF217, CREB1

Column: mmc5.xlsx-TotalGO-Unnamed_945
Caption: Multimedia component 5
Genes (35): BRCA1, IL6, ARFIP1, GADD45A, PBX1, NCAM1, STK4, ETV1, SOCS4, MACC1, CREB1, CHEK1, PIK3R1, PAK4, RHOA, TGFBR1, DCUN1D2, CUL2, KLF12, BDNF, REPIN1, PROS1, ING1, SOX5, FANCA, RBAK, BRCA2, KSR1, MCL1, BMPR1B, EGLN1, DR1, UBE2A, PHF14, QKI

Column: mmc5.xlsx-TotalGO-Unnamed_946
Caption: Multimedia component 5
Genes (35): HIF3A, ESR1, BRD7, DND1, FAM199X, CD44, PBX2, NEDD4L, MTAP, GNA13, TMEM64, LGALS9, BRAP, HRAS, ERCC2, CHUK, SECISBP2, CARD11, LCOR, TF, NAIP, ONECUT2, PTPN1, PDLIM5, SNX6, TCF12, MECP2, CHEK1, PHF14, DLL1, ANP32A, CCN5, ECM1, ZFP36, CTNND1

Column: mmc5.xlsx-TotalGO-Unnamed_947
Caption: Multimedia component 5
Genes (35): CCNF, MORC3, MYBL1, TNF, COL4A1, TNKS2, EPHA5, ACTR2, HECTD2, LRRFIP1, DAPK1, ABCC1, NABP1, STX16, BECN1, FOXO3, JPH2, ADAM9, TCF12, TICAM2, SMARCA4, FOXE1, ABCC2, ATG5, LEFTY2, DCUN1D2, SH3GL2, CDKN2A, INPP5D, IDH1, BCL7A, SULT1A1, ZNF83, TRIM32, PRKCD

Column: mmc5.xlsx-TotalGO-Unnamed_948
Caption: Multimedia component 5
Genes (35): JAK3, NFIA, CCL5, FMR1, BNIP3L, XPA, MAPK8, CXCR6, SATB2, E2F2, SPIN1, IL13RA1, RNF183, PAX6, MAP3K1, PBX1, HDAC9, MCC, TP73, ATG16L1, SOCS2, DUSP10, CCND3, DNAJA4, NPNT, CCR6, VIM, NAA10, DAPK1, ITIH5, HDAC2, EIF4G1, BRCA1, PRDM1, CCN1

Column: mmc5.xlsx-TotalGO-Unnamed_949
Caption: Multimedia component 5
Genes (34): SHC1, NCOR2, BRMS1, AKT2, KDM3A, SEMA4D, ONECUT2, TREM2, IGF2, FLI1, XIAP, TNFAIP3, TGFB2, CREG1, TLR7, TSEN15, DOCK4, TSPYL2, RBBP8, HRAS, RXRA, AGPAT2, ADAMTS9, GDNF, TRPS1, GIT1, BCAR1, SATB1, RAN, EIF3A, DEK, SKI, MASTL, PPM1K

Column: mmc5.xlsx-TotalGO-Unnamed_950
Caption: Multimedia component 5
Genes (35): ID1, ADRB1, ZFPM2, TRIM32, ROCK1, STK40, HMGA1, KLF6, TRAF6, PKN2, SETD2, AGTR1, CENPF, NR1H3, CISH, TSPAN14, SERPINB9, BBC3, ZNF248, COL5A1, JAK3, TGM2, PODXL, PTK2B, ATG9A, SPRY1, CDKN2A, MYD88, HOXB3, CYP2J2, SLC11A2, PAX3, CYLD, SOD2, PADI2

Column: mmc5.xlsx-TotalGO-Unnamed_951
Caption: Multimedia component 5
Genes (35): GLI3, NFYC, BRCA1, SETD2, GPR137B, PRKCZ, CASP7, FGFR2, SMN1, IRF7, HDAC9, ESR1, PSAP, ATG4B, NR1H4, XRCC5, RHOA, RUNX3, ERN1, JUN, FOXP3, SDHD, NR4A3, PTPN14, IGF2, POR, DCUN1D2, TRAPPC2, TET3, SGPL1, ADAM9, H2AX, IFIT2, CPEB1, LDOC1

Column: mmc5.xlsx-TotalGO-Unnamed_952
Caption: Multimedia component 5
Genes (35): HPSE, HSPA1B, HNRNPK, CXCR4, ZNF493, BCL10, CYBB, PSIP1, SATB2, CYLD, PCGF2, PTEN, INPP5D, MAP3K7, CYP2C8, TET3, ANAPC16, PROX1, NTF3, RXRA, ADAM9, GDNF, SERPINH1, ENG, APAF1, SMARCD1, CASR, MYCBP, ADAMTS9, SFRP4, TOMM20, BACH1, WEE1, CDC7, ITGB1

Column: mmc5.xlsx-TotalGO-Unnamed_953
Caption: Multimedia component 5
Genes (35): FOXC1, CDC7, SHC1, CASP8AP2, AMOT, AGO1, RELA, FGFR1, PBX1, LDHB, MAP3K12, GPS1, IL34, RND3, MED13, EGLN1, KLF6, DICER1, CISH, BRAP, CNR1, DTL, PTP4A1, CDC42, RAD50, ITGA6, GCSAM, CPEB3, IL10, CDKN2A, TBC1D14, FLOT1, SPP1, TFAM, CYP2C19

Column: mmc5.xlsx-TotalGO-Unnamed_954
Caption: Multimedia component 5
Genes (35): OSBPL6, FGFR1, POR, NEFL, DLL1, SOCS6, DNM1L, BRCA1, AGO4, MACC1, RBFOX2, POLD1, UBQLN1, TIA1, MRPL18, NCOA3, ILF3, SYCP1, JMY, PRKACB, CSNK1A1, TBC1D14, IRF4, CDK1, E2F5, PTMS, BMP2, FGFR2, RXRA, MAPK9, BCL6, SYK, CREB1, RUNX2, FZD3

Column: mmc5.xlsx-TotalGO-Unnamed_955
Caption: Multimedia component 5
Genes (35): RAB1A, CDK3, HMGA2, TBXA2R, MAP2K7, MYD88, NRAS, ZNF217, ROBO1, PTPN9, NLN, MDM4, LEFTY2, NEDD4L, CHEK1, PPP1R10, KLHL5, ING1, ONECUT2, DOCK4, MBNL3, TNF, CIT, KLF6, TWF1, TSPAN1, HTR3E, SH3BGRL, SOCS4, MCM8, FAF1, YAP1, CDKN1C, BMAL1, MECP2

Column: mmc5.xlsx-TotalGO-Unnamed_956
Caption: Multimedia component 5
Genes (35): DVL1, SECISBP2, CCN1, SNCG, ERN1, MORC3, CREB1, NUMB, VGLL4, HIPK1, PIK3C2B, SMARCA4, MAFB, HIF1A, TLE4, BCL2, NLK, TCF12, AGTR1, CASR, HNRNPA3, LGALS9, HRAS, SOX6, BDNF, UBE2A, TFAM, SFRP4, CLTC, MAPK9, FKBP1B, DIRAS3, DUSP10, ATG12, FURIN

Column: mmc5.xlsx-TotalGO-Unnamed_957
Caption: Multimedia component 5
Genes (35): BMI1, PTBP3, IL10, NPNT, BTK, CCR6, ADAM9, BRMS1, UHRF1, COL4A1, PTPN1, TCF4, KDM5B, PBX3, PTHLH, NDRG2, ROBO1, MFAP4, TAB3, EIF4E, MARF1, GRB2, GADD45A, IGFBP3, BMPR1B, CHEK1, IMPA1, ETV1, BMPR1A, SYNCRIP, HMGA1, CSNK1A1, TGFB2, MECP2, KMT5A

Column: mmc5.xlsx-TotalGO-Unnamed_958
Caption: Multimedia component 5
Genes (35): SPIN1, RHOA, CENPF, MYC, RXRA, LRIF1, NCOR2, PAX6, TCF12, SULT1A1, NR0B1, TNKS2, PDGFC, KLK6, ETS1, FGFRL1, SMARCA4, CD24, IDH1, ULBP2, PRAP1, BAG1, SMAD5, CYP19A1, FRAT1, FBXO11, RBBP4, ESR1, RBFOX2, AKT1, SMAD1, TSPAN14, CD40, HDAC9, RCAN1

Column: mmc5.xlsx-TotalGO-Unnamed_959
Caption: Multimedia component 5
Genes (35): GDNF, PCNA, KLF6, NPNT, MRPS27, INPP5D, ACVR1B, COL5A1, PIM1, DHFR, PDCD10, NR5A2, SRCIN1, BCAR1, MASTL, HNF4G, ITGB3, BRMS1, EIF4G1, TFAM, GNA13, ANXA1, GSTP1, ACSL1, SDC1, CDKN1C, MAPK8, CDKN1A, PTPN14, POMC, TTK, LCOR, NCAM1, MMP9, ILF3

Column: mmc5.xlsx-TotalGO-Unnamed_960
Caption: Multimedia component 5
Genes (35): ITCH, ESRRA, TNFSF11, VGLL4, ID1, TET2, NFYC, CISH, GATM, LDLR, ABL1, HDAC1, CXCL12, TRIM32, BDNF, SEMA4D, JAK3, SLC33A1, GPC5, ZFPM2, GNAI3, LZTS1, IDH1, PTEN, MYO10, SHC1, TSPAN14, FOXP1, NFIA, POR, GATA3, PROX1, TAB2, EIF4E, DDR1

Column: mmc5.xlsx-TotalGO-Unnamed_961
Caption: Multimedia component 5
Genes (35): SMAD1, IGF2, SUFU, EDN1, FOXP3, XIAP, HOXB3, EPHA5, DAPK3, DHFR, MYD88, FGFR2, MAGEA2, JAK3, PTGS2, DTL, KDM2B, THRB, BMP7, ZNF28, ABL2, EXOSC2, BBC3, CSNK1A1, CD274, PTBP3, ZEB2, TDG, ATG4B, NCOA1, SCAI, DYRK1A, IMPA1, AMOT, CASR

Column: mmc5.xlsx-TotalGO-Unnamed_962
Caption: Multimedia component 5
Genes (34): CDC7, NCOA3, SP7, SPRY2, WWC1, ERBIN, FHIT, STMN1, ROBO1, KDM4A, TRAF3, KSR1, ETV1, HNRNPK, GLI3, JAK2, ILK, HDAC9, MCM3, HDAC8, PRAP1, PIAS3, MRPL18, RNF2, ELAVL1, HTR1B, RASSF2, CYP2J2, PDGFC, NFYC, ERN1, E2F5, IGF2, HPSE

Column: mmc5.xlsx-TotalGO-Unnamed_963
Caption: Multimedia component 5
Genes (34): EIF4G1, ACSL1, FGFR1, PPARA, JUN, SRGAP2, ESR1, RNASEL, CTNND1, MPL, FLOT1, SOX5, SRC, NEDD9, TFAM, IRAK1, SOCS2, YWHAZ, MTPN, FYRD1, WWP1, CDK3, BMPR1A, MAMDC2, SCO2, ING4, DCUN1D2, BMPR1B, SDCBP2, NTF3, MRPS27, MDM4, CYLD, RELA

Column: mmc5.xlsx-TotalGO-Unnamed_964
Caption: Multimedia component 5
Genes (34): CSNK1A1, FGFR2, CTNNBIP1, ANP32A, IL34, HIVEP2, TNK2, ITGB1, PIK3R1, SNAI2, VAV3, RASSF5, TET1, KLHL5, APOA5, BCL6, SFRP4, PDE7A, WWC1, NRF1, CD44, PIK3C2B, BRAP, TBXA2R, FOXO1, SEMA4D, CD40, TNFAIP3, YBX1, UBQLN1, TRAPPC2, TACSTD2, ABCC1, INPP5D

Column: mmc5.xlsx-TotalGO-Unnamed_965
Caption: Multimedia component 5
Genes (34): CDKN2A, FBN2, KDM5B, GPNMB, PDGFC, ST3GAL1, PBX1, RBL1, BCL2L11, LDHA, TNF, IL6, MAP3K1, MMP9, PPP1R10, BMAL1, BTRC, E2F5, JMY, RUNX2, STMN1, TXNIP, HOXB3, TFAP2A, FXN, RASAL2, FOXJ3, IRF9, IL10, CDC7, MAPK9, NR4A3, PAX6, WWP1

Column: mmc5.xlsx-TotalGO-Unnamed_966
Caption: Multimedia component 5
Genes (34): TLE4, RBAK, NLK, SOX5, MECP2, HLA-G, CCN1, ACSL1, OTUD7B, PIK3R1, HRAS, ATG12, FOXO3, RAB14, ZNF217, PCGF2, SLC34A2, PICALM, RBBP8, ULBP2, PIK3CD, DND1, ABL1, POSTN, BRCA1, DOCK4, NAIP, RAB27A, TCEAL1, FGFR1, FASLG, RBFOX2, DPYD, FHIT

Column: mmc5.xlsx-TotalGO-Unnamed_967
Caption: Multimedia component 5
Genes (34): DR1, BBC3, CDKN1C, DCUN1D2, UBR5, ROCK1, KMT5A, BMI1, IRF2, EXOSC2, SET, SOX6, VIM, KLF12, TF, CARD11, UBE2A, VLDLR, ONECUT2, CD44, SMARCA4, NAIP, TGIF2, NR5A2, SATB1, IFNGR1, RBFOX2, RNF43, MAPK9, PDHA1, COX18, CPEB3, TRIM32, FBN2

Column: mmc5.xlsx-TotalGO-Unnamed_968
Caption: Multimedia component 5
Genes (34): TNF, SOD3, ESR1, KLK6, CCNE2, FBXO11, TAB2, SOD2, CCNF, SDC4, POU2F1, DNAJB11, MICA, MARF1, ANP32A, INPP4B, HDAC9, EIF4E, NEFL, DRD1, AGTR1, RUNX3, HMGA1, IKBKE, CXCR6, CHUK, DKK1, DAPK1, MT1M, KDM4A, UBR5, MECP2, HIF3A, PTPN1

Column: mmc5.xlsx-TotalGO-Unnamed_969
Caption: Multimedia component 5
Genes (33): TNKS2, CRIP2, PTTG1, ACTR2, CCNE2, BDNF, IGF2BP2, GDNF, CDKN2A, MAP3K14, BRCA2, TCF21, ADAM9, ITIH5, NR1H4, MYBL1, PLAU, NFYC, PAK4, RHOA, CCN1, TLR4, ANXA1, HNF4G, PTGS2, CDKN1A, FMR1, SMARCA4, BACH1, PRPS1, KDM3A, INPP5D, WBP1L

Column: mmc5.xlsx-TotalGO-Unnamed_970
Caption: Multimedia component 5
Genes (33): HMGA1, BRCA1, PRKG1, DKK3, CREG1, SETD2, IL13RA1, ATF6, TP73, PTPN9, PBX1, APAF1, CISH, PTBP3, RXRA, HDAC2, STK4, SMAD1, HELLS, MYBL1, BRMS1, DNAJB11, DEK, MTAP, RNF2, ZFP36, FSCN1, CDC42, GPC5, ESRRA, NTF3, YBX1, HECTD2

Column: mmc5.xlsx-TotalGO-Unnamed_971
Caption: Multimedia component 5
Genes (33): SKI, ONECUT2, DHFR, PROS1, SHANK2, SPDEF, FGFR2, ZNF28, NCOA1, CCN5, CCN2, RHOA, KLF6, PKN2, MRPS27, HRAS, SATB2, ERBIN, RNASEL, TET3, IKBKB, TICAM2, KDM2B, FURIN, MACC1, PTK2B, CARHSP1, AGPAT2, HDAC2, ARHGAP5, FOXJ3, TMEM64, DNM1L

Column: mmc5.xlsx-TotalGO-Unnamed_972
Caption: Multimedia component 5
Genes (34): MRPS27, LIN28A, COL5A1, GPC3, SPRY2, BTK, AGTR1, PODXL, NUMB, IKBKB, MAGEA3, NEDD4L, HIVEP2, TRIM32, SHC1, ELAVL1, GNA13, POR, GATM, NFYC, JPH2, CXCL2, LATS2, TCEAL1, SFRP4, HSPA8, LDOC1, TICAM2, IRF7, RAB1A, IL34, DEDD, EIF4G1, SH3GL2

Column: mmc5.xlsx-TotalGO-Unnamed_973
Caption: Multimedia component 5
Genes (34): PRKCZ, EIF4G1, SLC2A1, E2F5, IMPA1, FOXP1, PPARA, RAD51, PEA15, IL10, AKT1, ERN1, ADAM9, CIAPIN1, NTF3, DDR1, THRB, SET, HSPA8, MAMDC2, CREB1, MORC3, BNIP3L, MYCBP, IFIT2, CCND3, KDM2A, CCL5, RASAL2, BCL10, FOXO4, ABL2, SATB2, ROBO1

Column: mmc5.xlsx-TotalGO-Unnamed_974
Caption: Multimedia component 5
Genes (34): MED13, TAGLN2, NR1H3, PDE7A, SERPINB5, TREM2, RBFOX2, CTNNBIP1, SOX5, CYBB, CHEK1, SHC1, TGFBI, ZNF28, BMPR1B, TFAM, FASLG, CEMIP, ITGB3, PTEN, ABL2, TLR7, CCR6, SLC2A1, GDF5, MUC1, RXRA, PTP4A1, SDC4, EMSY, ILK, KDM2A, WWC1, HDAC9

Column: mmc5.xlsx-TotalGO-Unnamed_975
Caption: Multimedia component 5
Genes (33): KLF6, STK40, TIA1, SERPINB9, STK4, FXN, CSNK1A1, GDNF, LDLR, CREBZF, CD1C, MTTP, RAD50, WEE1, IL6, IFNGR1, ING4, TCF12, MAGEA2, PRKACB, IL34, AMOT, CPEB1, NCOR2, PIK3R1, BRD7, SOCS6, EMSY, SEMA4D, CDKN1C, CD44, ALOX5, MSLN

Column: mmc5.xlsx-TotalGO-Unnamed_976
Caption: Multimedia component 5
Genes (33): DAXX, POR, BDNF, ZEB2, FHIT, PIK3CD, SGPL1, BRAP, HDGF, FOXO3, E2F5, CREBZF, MAP2K7, NAIP, MBNL3, NCOA3, BMP2, ZFPM2, MEPE, WWC1, PDGFC, CASP8AP2, IDH1, POU2F1, CCN5, MYD88, SMN1, SNAI2, AQP4, TNF, DMTF1, VEZT, FLI1

Column: mmc5.xlsx-TotalGO-Unnamed_977
Caption: Multimedia component 5
Genes (33): WWP1, BCL2, FGFR2, TRAF6, RPL11, ERN1, KLF12, TSPAN1, ATG4B, TF, BAP1, CCN1, SRSF11, TCF21, BGLAP, PRKCD, TRIM71, MCM8, NFAT5, GREM1, CASR, JAK3, FLI1, PTBP3, ACSL1, PSIP1, ENG, IRF9, NABP1, SOX5, UBR5, ANP32A, JPH2

Column: mmc5.xlsx-TotalGO-Unnamed_978
Caption: Multimedia component 5
Genes (33): PRAP1, ATF6, DVL1, CCND3, BMPR1B, PBRM1, AGO1, EFNA3, NKX3-1, PHLPP2, REPIN1, SNCG, CARD11, HIF3A, CD44, BMPR2, DIRAS3, DAPK1, HPSE, MYBL1, ROBO1, EIF4E, TCF4, LOXL2, TRAF6, CDKN2A, GNA13, VEGFA, H2AX, PIK3R1, IGF2, STMN1, PAX6

Column: mmc5.xlsx-TotalGO-Unnamed_979
Caption: Multimedia component 5
Genes (33): AGO4, BMPR1A, ACTR2, SERPINH1, ILF3, HSF2, FGFRL1, YAP1, H2AX, GADD45A, CCN2, KLF4, PAX6, SRGAP2, TFAM, TREM2, FOXC1, KDM3A, SMAD1, EIF4G1, BRCA1, NAIP, TNF, DEK, TAB3, HDAC2, RYR3, CYLD, HECTD2, SLC11A2, FHIT, CDK3, RELA

Column: mmc5.xlsx-TotalGO-Unnamed_980
Caption: Multimedia component 5
Genes (33): FRAT1, SHC1, NR0B1, GSTP1, YES1, DEDD, BCL6, TRAPPC2, TP73, ERBIN, VGLL4, ATG9A, CCN1, ILF3, CDC27, CSNK1A1, SEMA4D, ADAR, SFRP4, PSAP, NFIB, SERPINH1, IKBKB, SH3BGRL, CD151, FANCA, CLTC, AR, STK40, FAM199X, AGTR1, CD40, ANKRD46

Column: mmc5.xlsx-TotalGO-Unnamed_981
Caption: Multimedia component 5
Genes (32): PCNA, SMARCD1, HSPA8, BMAL1, ERN1, MMP9, UHRF1, TXNIP, DOCK4, PDGFC, HOXB3, RAB23, UBR5, PKP4, IRF4, PEA15, MAFB, TBC1D9, PTK2B, DICER1, ADAM9, IL6R, ETV1, MRPS27, TNFSF11, SATB1, LCOR, SGPL1, CDC7, SETD2, SKI, HSPG2

Column: mmc5.xlsx-TotalGO-Unnamed_982
Caption: Multimedia component 5
Genes (32): IRF7, TET3, FHIT, ACSL1, NLK, MYADM, NLN, RXRA, ROS1, ABL1, WWC1, DYRK1A, SPP1, GATA3, CCNE2, FLI1, TNFRSF11A, MYC, ABCA1, STX16, BMPR1B, ENG, IL10, PODXL, HMGA1, ZNF611, FGFR1, DCUN1D2, BBC3, ESR1, PBX3, TAGLN2

Column: mmc5.xlsx-TotalGO-Unnamed_983
Caption: Multimedia component 5
Genes (32): RHOA, NAA10, WWP1, ECHS1, VEGFC, EDN1, HERC4, KSR1, IER2, TRAF6, HLA-G, MYBL1, RBBP4, WEE1, RAB1A, PRKCZ, MAPK9, AGO1, PBX1, HMGA2, DACT3, FKBP1B, POR, CD1C, DCUN1D2, COL5A2, KMT5A, NFIA, ETV1, EIF4E, MED13, EXOSC2

Column: mmc5.xlsx-TotalGO-Unnamed_984
Caption: Multimedia component 5
Genes (31): AGO4, SOCS6, RBFOX2, ERCC2, CREB1, SMAD1, CTNND1, HDGF, CDX2, RASSF2, RAB13, KDM4A, CASR, CDK1, ANP32A, CYBB, ITCH, XIAP, ESR1, H2AX, NABP1, PAK4, POLD1, SATB2, HIF1A, MECP2, TGFBR1, HDAC2, PIK3R1, FBXO11, PIM1

Column: mmc5.xlsx-TotalGO-Unnamed_985
Caption: Multimedia component 5
Genes (31): ERBIN, ROBO1, LGALS9, AIFM3, NOVA1, HDAC1, LRRFIP1, PBX2, SHANK2, NEDD9, SHC1, CDKN1A, SMARCA4, IKBKB, HRAS, RAD50, INPP5D, BGLAP, CYP2J2, INPP5A, NAIP, ILF3, DICER1, IGFBP3, MICA, MAP2K7, CHEK1, SH3BGRL, SOCS2, CDKN2A, MPL

Column: mmc5.xlsx-TotalGO-Unnamed_986
Caption: Multimedia component 5
Genes (31): FOXO1, RCAN1, UBR5, SCAI, DOCK4, ATG16L1, TCF12, HSPA8, EFNA3, BMP2, BAG1, FZD3, TNFAIP3, JUN, MAFB, BCL2, STIM1, MAPK8, BNIP3, BRMS1, ESRRA, FOXE1, ABCC1, YBX1, PSMD9, CROT, PBX1, TIA1, BRCA1, MRPS27, TRIM32

Column: mmc5.xlsx-TotalGO-Unnamed_987
Caption: Multimedia component 5
Genes (33): VGLL4, CKAP5, IDH1, NCOA1, TSPAN14, HSF2, TRPS1, BDNF, SPRY1, MCM8, ONECUT2, HMGA2, ADAM12, HRAS, XPA, MAP3K1, AGTR1, SDC1, CCNE2, TFAP2A, GREM1, FGFRL1, GRM4, ANGPTL2, TACSTD2, MYO10, FOXJ3, MYD88, AKT2, WWC1, HDAC9, SMAD5, HDAC8

Column: mmc5.xlsx-TotalGO-Unnamed_988
Caption: Multimedia component 5
Genes (33): TCEAL1, WWP1, ZNF248, RBBP8, NFYC, S100PBP, XRCC5, ERN1, JAK3, S100A8, KDM2A, ADAM9, DNAJB11, ADAR, E2F6, SMAD5, SRC, MYBL1, ELAVL1, DVL1, ACVR1B, GDNF, ETV1, POSTN, GSTP1, TRIM32, CYP2C8, HIF1A, NR4A3, TSPYL2, AGTR1, RAB18, CSNK1A1

Column: mmc5.xlsx-TotalGO-Unnamed_989
Caption: Multimedia component 5
Genes (33): EIF4G1, PDHA1, PADI2, IGF2, ESR1, IL6R, PIK3R1, TNFSF11, BMPR1B, PDGFC, TET2, TET1, PBX3, HDAC9, CDK8, ROCK1, ADAM9, S100A9, GLI3, FYRD1, GCSAM, HDAC2, ZNF28, PSMD9, ACVR1B, VEGFA, PCGF2, TAB3, CYP2C19, GPS1, PPARA, SET, RGS5

Column: mmc5.xlsx-TotalGO-Unnamed_990
Caption: Multimedia component 5
Genes (32): CPEB3, PAX6, GDNF, ACSL1, RXRA, CISH, AMD1, SLC2A1, RBL1, CD274, SDC4, CYLD, OSBPL6, YAP1, NAIP, DAPK3, IKBKB, BAMBI, EMSY, GRB10, RBBP4, INPP5D, RUNX2, TET2, E2F5, RUNX3, GRM4, PDE7A, ROS1, YWHAZ, NR0B1, MT1M

Column: mmc5.xlsx-TotalGO-Unnamed_991
Caption: Multimedia component 5
Genes (32): BRCA2, PBX1, FGFR2, ZNRF3, RAB14, PCNA, ZNFX1, POR, CDK19, CIT, ILF3, PLAU, JAK2, SOX5, CLTC, KSR1, FLI1, DAPK3, BACH1, NEFL, UBR5, ECHS1, DEFB4B, HSPA1B, TGFBI, KLF6, TRAPPC2, IL6, ZNF217, PIM1, PTHLH, HSPA8

Column: mmc5.xlsx-TotalGO-Unnamed_992
Caption: Multimedia component 5
Genes (32): SDCBP2, HNRNPA3, CASR, RND3, KDM2A, JMY, SEMA4D, HDAC1, MYC, SMAD5, CDC27, VGLL4, PTPN9, CDC40, INPP4B, STMN1, CDC42, MTAP, GATA3, RAB13, POLD1, CTNND1, TNF, FOXO3, TGIF2, CCNE2, STK4, SP7, CDC7, CDK3, POR, UBE2A

Column: mmc5.xlsx-TotalGO-Unnamed_993
Caption: Multimedia component 5
Genes (30): FGFR1, CCN5, DKK1, ACVR1B, SMAD1, INPP5A, HTR3E, PTPN1, VEGFC, CDK3, FAF1, NR2E1, IFI27, CCNJ, MEPE, MYBL1, MACC1, EDN1, ABCC1, TF, SYK, HDAC8, CCN1, GRB2, ROBO1, CPEB2, EMSY, BBC3, RBFOX2, TNK2
